Source: Rummagene, which extracts columns of genes from supplementary tables. Genes are given as human symbols even where the study used another organism, and not in the table's order.

Genes (7): CD44, NT5E, ITGB1, MCAM, THY1, TFRC, CSPG4
Column: v1.xml-Table_1-Unnamed_0

Paper: PMC3665412
